Paper: PMC8017643 (part 3 of 5)
Gene lists read by software from the paper's tables and supplementary files (Rummagene). Names were converted to human gene symbols, whatever the organism studied; row order is not kept.

Column: 13195_2021_810_MOESM10_ESM.xlsx-NegativeEnriched_Striatum-SYMBOL
Caption: v7.0; http://www.disgenet.org/ gene sets (Additional file 1: Supplementary Figure S3; Supplementary Tables 8 and **9**)  Additional file 10
Genes (1048): ABCB1, ABCB4, ABCC12, ABCC4, ABCD2, ABCG1, ABHD12, ABI1, ACAA2, ACD, ACE, ACER3, ACSL4, ACTA1, ACTB, ACTG1, ACVR1, ACVRL1, ADAMTS1, ADCY5, ADIPOR1, ADIPOR2, ADORA1, ADORA2A, ADORA2B, ADRA2B, ADRA2C, ADRB3, AHCY, AHR, AK5, AKAP9, AKR1B1, AKT1, AKT2, ALAD, ALCAM, ALK, ANGPTL4, ANGPTL6, ANK2, ANO3, ANP32A, ANXA6, APAF1, APRT, AQP9, ARF1, ARG2, ARHGDIB, ARHGEF39, ARL13B, ARL3, ARL6, ARL6IP5, ARRDC3, ASIC1, ASPM, ASRGL1, ASTN2, ASXL1, ATG10, ATG5, ATM, ATOX1, ATP2B1, ATP5PD, ATP6V1B1, ATP6V1D, ATP7B, AURKA, AUTS2, AVPI1, B2M, B4GAT1, B9D2, BAD, BAK1, BAX, BBC3, BBS2, BBS4, BBS5, BBS7, BCAR3, BCL11B, BCL2, BCL2L1, BCO2, BCR, BDNF, BEX4, BHLHE41, BIRC2, BLM, BMP2, BNC2, BNIP3, BRCA1, BRIP1, BRSK2, BTG1, BUB1, BUB1B, BZW2, CA9, CABLES1, CACNA1B, CACNA1H, CADM1, CALB1, CALCRL, CALM2, CALR, CALY, CAMK2B, CAMK4, CAMKK1, CAMKV, CAP1, CAP2, CASK, CASP12, CASP7, CASP9, CAV1, CCDC28B, CCDC40, CCDC78, CCL17, CCL23, CCN1, CCNB1, CCND1, CCND2, CCNE2, CCNH, CCNO, CCR5, CD14, CD274, CD44, CD68, CDC14A, CDC42, CDC6, CDCA2, CDCA5, CDCA8, CDH13, CDH2, CDK1, CDK20, CDK4, CDKN1A, CDKN1B, CDO1, CEBPA, CEBPD, CECR2, CENPE, CENPF, CENPW, CEP104, CES2, CFAP20, CFAP221, CFL1, CFLAR, CHAF1B, CHAT, CHEK1, CHRM1, CHRNB4, CHST15, CISH, CITED2, CKB, CLCN5, CLDN1, CLEC11A, CLN6, CNN3, CNPPD1, COA3, COA5, COL18A1, COL1A1, COL2A1, COL6A1, COMT, COPS5, COPS6, COX10, COX14, COX17, COX4I1, COX4I2, COX5A, COX6B1, COX8A, COXFA4, CPAP, CPE, CPLX2, CRABP1, CRY2, CRYL1, CSMD1, CST3, CST6, CSTB, CTBP2, CTC1, CTSS, CUBN, CUX1, CXCL12, CXCR4, CYB5A, CYLD, CYP19A1, CYP1A1, CYP2D6, CYP7B1, DBI, DCLK1, DCLK3, DCN, DDIT4, DEK, DENND1B, DERL1, DESI2, DGAT2, DGUOK, DHCR7, DHRS7, DIABLO, DKC1, DLL1, DMD, DNAAF1, DNAAF11, DNAAF19, DNAAF3, DNAH11, DNAI2, DNAJB9, DNAJC15, DNMT1, DOK2, DONSON, DPM3, DRD2, DRD5, DSPP, DSTN, DYNLL1, E2F5, E2F8, EBF1, ECHDC1, ECHS1, EDEM1, EDN1, EEF1A1, EEF1B2, EFEMP1, EFHD1, EGF, EGLN1, EHMT2, EID1, EIF2AK1, EIF2B5, EIF3E, EIF3F, EIF3H, EIF3I, EIF4A1, ELOVL2, EMG1, EMX2, ENOX2, EP300, EPCAM, EPHA7, EPHA8, EPHX1, EPHX2, EPM2A, EPOR, EPS8, ERBB2, ERBB4, ERCC1, ERG, ETS2, ETV6, EXOC3L2, EXOSC5, EXT2, EYA1, EZH2, F3, F9, FABP4, FABP5, FADS1, FAN1, FANCB, FANCE, FANCF, FANCG, FANCI, FAT4, FBXL3, FCER1G, FCSK, FGF19, FGF3, FGFR1, FGFR3, FGFR4, FHIT, FILIP1, FIS1, FKBP2, FKBP5, FKBPL, FLT1, FN1, FOLR1, FOSB, FOXJ1, FOXO3, FOXP1, FREM1, FST, FSTL1, FTL, FZD2, FZD4, G6PD, GAB2, GABRD, GABRG2, GAD2, GALNT12, GALNT13, GALR2, GALR3, GAPDH, GAR1, GAS2L2, GAST, GATA2, GDF10, GDNF, GFER, GGH, GHRL, GINS2, GIT1, GJB3, GLA, GLI3, GMNN, GNAL, GNAQ, GNB4, GNB5, GORAB, GOT2, GP1BB, GP2, GP9, GPD1, GPER1, GPHN, GPR155, GPR27, GPR34, GPX1, GPX4, GPX6, GRB7, GRIK2, GRM4, GSTM1, GSTM3, GTF3A, GUCY1A1, GUCY2C, H2AX, HAS3, HDAC6, HEY1, HEY2, HFE, HIF1A, HIKESHI, HLA-A, HLA-DMA, HLF, HMG20A, HMOX1, HNRNPA1, HNRNPDL, HNRNPK, HNRNPL, HOMER3, HOXD1, HP, HRAS, HSD17B10, HSF4, HSPA1B, HSPA8, HSPB1, HSPB6, HTR1A, HTR1B, HTR1D, HYDIN, HYLS1, IARS2, ICAM1, ICAM5, ID3, ID4, IDO1, IFI30, IFT122, IGF1R, IGFBP3, IKZF1, IL10RB, IL12RB1, IL18, IL1R2, IL33, IL5, IL6R, ILF2, IMPA2, INPPL1, INTS1, INTS13, IP6K2, IQGAP2, IQGAP3, IQSEC1, ISG15, ISYNA1, ITGA5, ITGAM, ITGB1, ITPA, JMJD6, KBTBD11, KCNA5, KCNH2, KCNJ11, KCNJ2, KCNJ4, KCNJ8, KCNK2, KDM4B, KDSR, KIF1B, KIF23, KIF7, KLF5, KLF9, KMO, KMT2D, KRAS, KRT10, KRT15, KRT8, L3MBTL2, LAMB1, LARP7, LBP, LDHB, LDLR, LGALS7, LHB, LHCGR, LIMCH1, LIMD2, LINGO2, LIPC, LMNTD1, LPL, LRRC1, LRRC3B, LRRC46, LRRC56, LSP1, LTC4S, LTF, MADCAM1, MAOB, MAP2K1, MAP3K9, MAPK1, MAPK13, MAPK14, MAPK3, MAPK8IP1, MARK2, MAT1A, MATK, MAX, MBTPS1, MCIDAS, MDH2, MDK, MDM2, MED12L, MED16, MED28, MED4, MEIS2, MEN1, MET, METTL6, MFGE8, MGLL, MIA, MICU1, MIF, MINPP1, MKI67, MLC1, MLF1, MLLT10, MME, MMP14, MNT, MOK, MPP1, MRPL13, MRPS18B, MRPS23, MRPS28, MSX1, MT1E, MTA2, MTCL1, MTDH, MTMR14, MTMR4, MTOR, MTPN, MTR, MTUS1, MVK, MXD1, MXI1, MYBPC3, MYH7, MYL2, MYL4, MYLK, MYO1B, MYOD1, NAF1, NANOS2, NARS2, NAT2, NCAM1, NDUFA1, NDUFA11, NDUFA13, NDUFA2, NDUFAF1, NDUFAF2, NDUFAF3, NDUFAF4, NDUFB11, NDUFB9, NDUFS1, NDUFS2, NDUFS3, NDUFS4, NDUFS6, NDUFS8, NDUFV2, NECTIN2, NEDD4L, NEK2, NELL1, NETO2, NEURL1, NF1, NFE2L2, NFKBIA, NFKBIZ, NGF, NHLRC1, NHP2, NME1, NME2, NMNAT1, NOP10, NOS1, NOS1AP, NOTCH1, NOTCH4, NPL, NPM1, NPY, NQO1, NR1D1, NR1D2, NR1I3, NR3C1, NRARP, NRAS, NREP, NRG1, NRK, NSA2, NSMF, NSUN6, NT5C3A, NT5E, NUAK1, NUCB1, NUDT2, NUF2, NUP88, NUS1, NXPH2, OAT, ODAD2, ODAD3, OFD1, OPA1, OPRK1, OPRM1, ORC4, ORC6, OXCT1, P2RX3, P2RY1, P2RY12, PABPC1, PAG1, PAK1, PAPPA, PARK7, PARN, PARP1, PAX6, PCLAF, PCNA, PCP4, PCSK2, PDE4B, PDE4D, PDIA3, PDK4, PDPN, PDYN, PEBP1, PENK, PER1, PER2, PER3, PET100, PFN1, PGAM2, PGLS, PHF21A, PHGDH, PHKG2, PIBF1, PICK1, PIGP, PIK3CD, PIK3CG, PIK3R2, PIR, PKM, PKMYT1, PKP1, PLAT, PLCB1, PLEKHA1, PLK2, PLK4, PLPP1, PLXDC1, PNPLA3, PNRC1, POC1B, POLD1, POLD3, POLE, POLR1H, POLR2G, PON2, POP4, POPDC1, PPAN, PPIA, PPP1CB, PPP1CC, PPP1R1A, PPP2R2A, PPP2R5C, PPP3CA, PRDM11, PRDX1, PRDX2, PRDX3, PRDX4, PRDX6, PREP, PRKCH, PRKCZ, PRKD1, PRKN, PROKR2, PRR12, PRSS8, PSAT1, PSMA2, PSMA4, PSMA5, PSMA6, PSMD13, PSMD6, PSME4, PTGER3, PTMA, PTN, PTPN1, PTPRK, PTPRO, PUS7, PYCARD, RAB7B, RAD50, RAD54L, RANGAP1, RAP1GAP, RAPSN, RARB, RASA2, RASSF1, RAX, RBM12, RBM3, RBP1, RBP4, RCAN1, RCHY1, RCN1, RELA, RELN, RET, RETN, RFWD3, RGS17, RGS2, RGS4, RHOB, RIOX2, RIPOR2, RIT1, RNF13, RNF34, RNF43, RNF6, ROR1, RPE65, RPGR, RPL10A, RPL13, RPL15, RPL19, RPL23, RPL23A, RPL26, RPL27A, RPL3, RPL31, RPL35, RPL35A, RPL36, RPL5, RPL6, RPL9, RPLP2, RPS10, RPS14, RPS15, RPS15A, RPS17, RPS20, RPS21, RPS24, RPS26, RPS27A, RPS28, RPS29, RPS4X, RPS7, RPSA, RRAGC, RRAS, RRM2, RRP9, RTEL1, RXRB, RYK, S100A4, S100A6, S100A8, S100A9, S1PR1, S1PR2, S1PR5, SACK1D, SAT1, SCG5, SCN10A, SCN3B, SCN4B, SCN5A, SCNN1A, SCNN1G, SCO1, SCP2, SDCCAG8, SDHAF1, SDHAF2, SDHB, SDHC, SEC31A, SEC61A1, SENP2, SEPTIN9, SERPINE1, SERTAD1, SETDB1, SFPQ, SGK1, SH2B3, SHMT1, SIN3A, SIRT1, SLC12A3, SLC16A12, SLC17A5, SLC1A1, SLC22A12, SLC22A3, SLC25A11, SLC25A29, SLC25A37, SLC26A6, SLC2A3, SLC2A4, SLC2A5, SLC37A4, SLC39A10, SLC3A1, SLC45A2, SLC47A1, SLC4A1, SLC5A5, SLC5A7, SLC67A1, SLC6A12, SLC6A9, SLC9A1, SLC9A2, SLX4, SMAD3, SMAD4, SMAD6, SMARCD1, SMARCE1, SMPD1, SMPD3, SMPDL3A, SNAI2, SNRPB, SNRPD3, SNX5, SOCS2, SOD1, SOD2, SOD3, SORD, SORL1, SOX11, SOX18, SPATA18, SPC25, SPEF2, SPEG, SPOP, SRC, SRF, SRM, SRSF1, SRSF10, SRSF2, ST3GAL4, STAT4, STAT5A, STIM1, STIP1, STN1, SUCLG1, SUMO1, SURF1, SUZ12, SYNCRIP, SYNDIG1, TAC1, TACC3, TACR1, TAF9, TALDO1, TANK, TBCA, TBK1, TBXA2R, TCF19, TCTN1, TCTN3, TDRD7, TERT, TFDP2, TGDS, TGFA, TGFB3, TGFBR1, THBS1, TIMM10, TIMP3, TLE4, TLN1, TLR3, TMBIM4, TMCO1, TMEM107, TMEM117, TMEM138, TMEM18, TMEM216, TMEM231, TMEM70, TMOD1, TNFAIP3, TNFRSF10A, TNFRSF1A, TNFRSF9, TOB1, TOB2, TOP1, TOP2A, TOR1A, TP53, TPH2, TPM1, TPM2, TRAF7, TRAIP, TRAPPC10, TROAP, TRPM3, TRPS1, TSC2, TSC22D1, TSC22D3, TSEN2, TSEN54, TTC19, TTK, TTPA, TTR, TUBA1C, TWIST1, TXNIP, TXNRD1, TYMS, UBE2C, UBE2T, UBR4, UBXN1, UFD1, UGP2, ULK2, ULK4, UNG, UPP1, UQCRB, UQCRQ, URI1, UROD, USB1, USP13, USP2, USP48, USP6NL, UST, UTS2, VANGL2, VDR, VIPR1, VNN1, WDR35, WDR74, WDR77, WFS1, WNT10B, WNT7A, WRAP53, WT1, XDH, XRCC2, XRCC4, YAP1, YBX1, YWHAZ, YY1, ZBTB16, ZC3HC1, ZDHHC13, ZEB1, ZEB2, ZKSCAN3, ZMYND10, ZNF160, ZNF365, ZNF423, ZNF438, ZSWIM5

Column: 13195_2021_810_MOESM10_ESM.xlsx-PositiveEnriched_Striatum-SYMBOL
Caption: v7.0; http://www.disgenet.org/ gene sets (Additional file 1: Supplementary Figure S3; Supplementary Tables 8 and **9**)  Additional file 10
Genes (907): A2M, ABCA1, ABCA3, ABCA7, ABCB1, ABLIM1, ACADS, ACAN, ACIN1, ACOT9, ACSL4, ACSL5, ADAMTS1, ADAMTS10, ADAR, ADARB2, ADCY2, ADCY3, ADCY8, ADCYAP1, ADGRG1, ADNP, ADRA1A, ADRA2A, AGBL4, AGPAT2, AGPAT3, AGTR2, AKAP13, AKAP6, ALK, ALMS1, ALPK3, ALPL, AMACR, AMER1, ANGPTL4, ANK1, ANK2, ANK3, ANKS6, ANLN, ANO10, ANO4, ANOS1, AP3D1, AP4E1, APC, APC2, APOC3, APP, APPL1, AQP9, AR, ARCN1, ARHGAP24, ARHGAP26, ARHGAP29, ARHGEF12, ARHGEF28, ARHGEF6, ARID1B, ARNT, ARNT2, ARRB1, ARX, ASCL1, ASIC2, ASTN1, ASTN2, ASXL1, ASXL3, ATF3, ATIC, ATM, ATP10A, ATP1A2, ATP1A3, ATP1B1, ATP2A2, ATP2A3, ATP2B3, ATP7B, ATP8A2, ATXN2, AVPR1B, B2M, B3GAT1, B4GALT5, BACH2, BCAT1, BCL9, BCOR, BDNF, BICD2, BID, BIRC3, BLM, BLTP3A, BMAL1, BMAL2, BPTF, BRSK2, BSCL2, C4A, C8G, CACNA1A, CACNA1B, CACNA1G, CACNA2D2, CADM1, CADPS2, CALR, CAMK1, CAMK2D, CAMKMT, CAND2, CARS1, CASK, CCDC141, CCDC50, CCDC91, CCND1, CCR1, CCR2, CCR6, CCR9, CD274, CD34, CD5, CD59, CDC42BPB, CDH1, CDH10, CDH12, CDH18, CDH2, CDH23, CDK14, CEACAM1, CEBPB, CELSR3, CEP41, CFB, CHD1L, CHD2, CHD3, CHD5, CHD6, CHD7, CHL1, CHRM2, CHRM3, CIC, CLEC16A, CLPB, CNKSR1, CNN2, CNTN3, COL11A1, COL18A1, COL1A1, COL1A2, COL23A1, COL2A1, COL3A1, COL4A1, COL4A2, COL4A5, COL5A1, COL6A3, COPA, COQ8B, CORO1A, CP, CR2, CRY1, CSF2RA, CSMD1, CSMD2, CSNK1E, CTBP2, CTC1, CTF1, CTNNB1, CTNND2, CTTN, CUL7, CUX2, CXCL12, CYBB, CYSLTR2, DAB1, DCLRE1C, DCTN1, DDR2, DDX3X, DDX60, DEF6, DENND4B, DHCR24, DHCR7, DICER1, DIP2A, DIP2C, DLGAP1, DLX1, DMD, DMPK, DNAH8, DNASE1, DNHD1, DNM1, DNM3, DNMT1, DOCK1, DOCK4, DOCK9, DPF3, DPP10, DPYD, DROSHA, DSCAM, DSCAML1, DTX1, DTX4, DUSP4, DYNC1H1, DYNC1I1, DYNC2H1, DYRK1A, DYSF, E4F1, EARS2, ECE1, EDN1, EEF1A2, EFNA5, EGF, EIF2AK1, EIF2AK2, EIF2S3, ELAVL2, ELN, ENG, ENO2, EP300, EPAS1, EPG5, EPHA3, EPHA5, EPHB2, EPS8L2, ERBB4, ERN1, ESR1, ETV4, EVC, EVC2, EYA4, F2R, FAAH, FARP1, FARP2, FARSB, FASLG, FAT1, FAT4, FBN1, FBN2, FBRSL1, FBXW11, FDFT1, FEZF1, FGF23, FGFR1, FGFR3, FHOD3, FKBP4, FLT1, FLT3, FLT4, FN1, FOXP3, FREM1, FRMD4A, FSTL5, FUBP1, FYN, GAB2, GABBR2, GABRA1, GABRA3, GABRA5, GABRB1, GABRB2, GABRG2, GALR2, GAN, GAP43, GAPVD1, GATA2, GBA1, GDI1, GFAP, GFM2, GHRL, GIGYF2, GLB1, GLRA2, GLS, GLUL, GLYAT, GMIP, GNAQ, GNAS, GOLM2, GPAA1, GPC3, GPC4, GPR50, GRIA4, GRIK1, GRIK3, GRIK4, GRIN2D, GRIN3A, GRK2, GRK3, GRM1, GRM7, GRM8, GRN, GTF2I, GTPBP2, GUCY2F, HCFC1, HCN1, HDAC5, HDAC6, HDAC9, HES1, HFE, HIP1R, HK1, HLA-A, HLA-DQA1, HLA-DQB1, HLA-DRA, HLA-DRB5, HMGCR, HOMER2, HPX, HSP90AA1, HSPA12A, HSPA1B, HSPA4, HSPA5, HSPA8, HSPB1, HSPG2, HTR1A, HTR2B, HTR5A, IBSP, ICAM1, IFI27, IFI35, IFI44, IFT122, IFT140, IGBP1, IGF1R, IGF2, IGF2R, IL11, IL1R1, IL2RG, IL33R, IL4, IL4R, IL6ST, INA, ING4, INPP1, INTS1, IQGAP1, IQSEC1, IQSEC3, IRF1, IRF7, IRS1, ISG15, ITGA4, ITGAX, ITGB1, ITGB2, ITIH4, ITPR3, JAG2, JAK3, JUN, JUND, KANK1, KAT8, KCNA2, KCNC1, KCNC4, KCND3, KCNH2, KCNJ6, KCNK3, KCNK4, KCNK9, KCTD3, KDM6B, KDR, KIF1A, KIF1B, KIF21A, KIF3A, KIF3C, KIF7, KISS1R, KLF12, KLF6, KLF7, KRAS, L1CAM, LAMA5, LARP4B, LASP1, LCN2, LDLR, LDLRAP1, LEPR, LGALS3BP, LGI4, LHFPL5, LIFR, LIPA, LMAN2L, LOX, LOXL1, LOXL2, LPGAT1, LPIN2, LRCH1, LRP1, LRP5, LRP8, LRRC59, LSAMP, LTBP3, LTBP4, LY6E, LYRM9, MAB21L1, MACF1, MAD1L1, MAFF, MAGI1, MAML3, MAN1B1, MAP1B, MAP2, MAP2K4, MAP3K15, MAP3K4, MAP3K9, MAP4K3, MAP6, MAPK10, MAPK11, MAPK8, MAPK8IP3, MAPT, MASP2, MAST1, MAST2, MAST4, MCC, MDGA1, MECOM, MED12, MED12L, MET, MFSD2A, MMP14, MMP15, MPDZ, MPV17, MSLN, MSR1, MSRB3, MTOR, MUC1, MUTYH, MX1, MYLK, MYLK4, MYO18B, MYO1C, MYO1E, MYO5A, MYO9B, MYOCD, MYSM1, NABP1, NBAS, NCAM1, NCF1, NCOA3, NDST3, NECTIN2, NEFH, NEFL, NEFM, NEU1, NF1, NFIA, NFIX, NKX2-1, NMNAT2, NMUR2, NOS1, NOS2, NOS3, NOTCH1, NOTCH4, NOX1, NPAS1, NPC1, NPPC, NPR2, NPR3, NPSR1, NPY2R, NQO2, NRCAM, NRG1, NRG3, NRP2, NRXN1, NRXN2, NSD2, NSF, NTF3, NTRK2, NTRK3, NTSR1, NUMA1, NUP133, NUP205, NUP85, OAS1, OAS2, OASL, OBSL1, OLIG2, OPRM1, OTOG, OXR1, OXTR, P2RX4, PACSIN2, PAK1, PAK3, PAM, PARD3B, PARG, PARP12, PARVA, PAX2, PAX6, PBX1, PCDH12, PCDH15, PCDH19, PCDH9, PCDHA9, PCLO, PCNX3, PCOLCE, PCSK5, PCYT1B, PDCD4, PDE4A, PDE4D, PDGFB, PDGFRB, PDXK, PECAM1, PEG3, PEX6, PGM3, PGP, PICK1, PIGB, PIK3CA, PIK3CG, PIM1, PJA1, PLA2G6, PLAT, PLCE1, PLCG1, PLD5, PLG, PLOD1, PLOD2, PLOD3, PLXNB1, PNPLA6, PODXL, POLB, POLR2A, POLR3B, POT1, PPARGC1A, PPBP, PRDM8, PREPL, PRKACA, PRKAR1A, PRKD2, PRKRA, PRNP, PROKR2, PRPF8, PRPH, PRR12, PSEN1, PSEN2, PSMB8, PTGS1, PTPN14, PTPN23, PTPN6, PTPRO, PTPRR, PUS1, PXK, QSOX1, R3HDM2, RAB11FIP5, RAC1, RAC3, RAG1, RALGAPA1, RAMP2, RAPH1, RASGRF1, RASGRF2, RASSF5, RASSF8, RBM20, RELA, RELN, RERE, REST, RET, RFC1, RIMS1, RIMS2, RNASEL, RNASET2, RNF123, RNF125, RNLS, RNPS1, ROBO4, ROR2, RPS6KA2, RPS6KC1, RSAD2, RTL6, RTP4, RYR2, SAMD4A, SCARB1, SCARB2, SCN1A, SCN2A, SCN2B, SCN5A, SCN7A, SCN8A, SDHA, SEC24C, SEMA3A, SEMA3C, SEMA3D, SEMA4A, SEMA5A, SEMA6D, SERAC1, SERPINI1, SETD1A, SETD5, SEZ6L, SEZ6L2, SFSWAP, SH3BP2, SH3PXD2B, SHANK1, SHANK2, SHC1, SHH, SIGLEC1, SLC12A5, SLC13A4, SLC17A5, SLC19A2, SLC1A4, SLC20A2, SLC22A6, SLC22A8, SLC29A3, SLC35F1, SLC39A6, SLC45A2, SLC4A10, SLC5A3, SLC5A5, SLC6A1, SLC6A13, SLC8A1, SLC9A7, SLC9B1, SLCO3A1, SLIT2, SMAD7, SMARCA4, SMARCAL1, SMARCC2, SMC1A, SMOX, SNAI1, SNAI2, SNAP25, SNCB, SNRK, SOBP, SOD2, SORL1, SOS1, SOX3, SOX4, SOX5, SPAG5, SPHK2, SPRY4, SPTAN1, SPTBN1, SRC, SRCAP, SREBF2, SRGAP3, SSTR1, SSTR3, SSTR4, ST3GAL3, STAB1, STAP1, STARD9, STAT1, STAT3, STIP1, STK31, STK39, STMN1, STRA6, STT3B, STUB1, STX1A, STX1B, STXBP1, SUPT16H, SYN1, SYN2, SYN3, SYNE1, SYNE2, SYNGR1, SYP, SYT1, TAF1, TAF6, TAFA2, TAGLN3, TANC2, TAOK3, TBC1D24, TBR1, TBX1, TBX21, TBX3, TCF4, TECTA, TEK, TENM4, TERF2, TERT, TES, TFAP2A, TFCP2, TFRC, TGFBR2, TGM2, TGM6, THBD, TIMP2, TLE3, TLK2, TLR5, TMEM132D, TMEM132E, TMPRSS7, TMTC2, TNFAIP8, TNFRSF11A, TNFRSF1B, TNFRSF21, TNIP1, TNK2, TNR, TNRC6B, TP53BP1, TP63, TPM3, TPP1, TRIB1, TRIM22, TRIM24, TRIO, TRIP11, TRIP12, TRPM2, TRPM3, TSC2, TSEN2, TSHZ3, TSPO, TTBK1, TTBK2, TTC21B, TTC28, TTLL5, TTN, TUBA8, TUBB2A, TWIST1, UBAP2, UBE2L6, UBE2T, UBR5, ULK1, UNC13A, UNC5C, UNC80, UPP2, USP18, USP27X, USP34, USP9X, VAPB, VEGFD, VGF, VIP, VPS13A, VPS13D, VPS33B, VPS53, VPS8, VSNL1, WDFY3, WDR1, WDR12, WDR35, WDR4, WHRN, WNK3, WNT2B, WNT5A, WWOX, XKR4, XPO1, XPO6, XPR1, XYLT1, YWHAG, ZAP70, ZBTB16, ZBTB24, ZC3H4, ZEB2, ZFC3H1, ZFP57, ZFPM2, ZMIZ1, ZNF142, ZNF335, ZNF536, ZNF592, ZNF711, ZNF804A

Column: 13195_2021_810_MOESM10_ESM.xlsx-NegativeEnriched_PFC-SYMBOL
Caption: v7.0; http://www.disgenet.org/ gene sets (Additional file 1: Supplementary Figure S3; Supplementary Tables 8 and **9**)  Additional file 10
Genes (1181): ABCA13, ABCA3, ABCA4, ABCB1, ABCC2, ABCC8, ABCD2, ABCF1, ABCG1, ABHD12, ABHD5, ABL1, ACAA2, ACADS, ACADVL, ACBD5, ACE, ACKR3, ACKR5, ACOT2, ACOX3, ACSL1, ACTA1, ACTB, ACTG1, ADAMTS13, ADARB2, ADD3, ADH1B, ADH7, ADK, ADM, ADORA2B, ADRA2A, ADRB2, ADRB3, AGPAT2, AGRN, AGT, AHCY, AHNAK, AJUBA, AK1, AKAP1, AKR1A1, AKR1B1, AKR1B10, AKT1, ALAD, ALDH18A1, ALDH1A2, ALDH1L1, ALDH2, ALDH4A1, ALDH6A1, ALDH7A1, ALDOB, ALX1, ALX4, AMACR, AMN, ANG, ANGPTL4, ANOS1, ANPEP, ANXA2, ANXA5, APEX1, APOA1, APOE, AQP4, ARF1, ARHGAP6, ARHGEF39, ARID1A, ARL6IP5, ARNT, ARNT2, ARRDC3, AS3MT, ASF1A, ASPM, ASRGL1, ASXL2, ATAT1, ATG10, ATG5, ATOX1, ATP1A1, ATP1A2, ATP1B2, ATP5F1B, ATP5PD, ATP5PF, ATP6AP2, ATP6V1D, ATPAF2, ATR, AVPI1, AXL, B2M, B3GAT3, B9D1, BAAT, BAMBI, BBS5, BCAR1, BCHE, BCL2, BCOR, BCR, BDH1, BDKRB2, BGN, BHLHE40, BHLHE41, BIRC2, BIRC5, BLVRB, BMAL1, BMP4, BMP5, BMP6, BMP7, BMPER, BMPR1A, BNC2, BNIP3, BRD2, BTD, BTG1, BZW1, C1QBP, C2, C5, C7, CA3, CABLES1, CACNA1C, CACNB3, CALB1, CALCRL, CAMK2D, CAPZB, CARD11, CASP1, CASP12, CASP3, CASP9, CAT, CAV1, CC2D2A, CCDC80, CCK, CCL22, CCL23, CCL3, CCND1, CCND2, CCNE1, CCNH, CCR1, CD109, CD164, CD209, CD274, CD28, CD36, CD38, CD55, CD6, CD80, CD9, CDC25B, CDC42, CDCA5, CDH1, CDH3, CDK2, CDK4, CDK6, CDKN1B, CDKN2C, CDO1, CEBPA, CEBPD, CELA1, CENPW, CFAP45, CFH, CFL1, CFTR, CHFR, CHPT1, CHRM3, CIB2, CIRBP, CLDN14, CLIC1, CLN3, CLNK, CLU, CNN3, COA3, COA8, COL4A5, COL9A1, COL9A2, COL9A3, COLQ, COMMD1, COMT, COPS5, CORO1A, COX10, COX14, COX17, COX20, COX4I1, COX4I2, COX5A, COX5B, COX6B1, COX7C, COX8A, COXFA4, CP, CPA2, CPE, CPT1A, CPT1B, CPT2, CREG1, CRY2, CRYL1, CS, CSF1, CST3, CST6, CSTB, CTBP1, CTCF, CTF1, CTSB, CTSK, CUBN, CUL4A, CUX1, CX3CL1, CXCL10, CXCL12, CXCL14, CYB5A, CYP1A1, CYP1B1, CYP2D6, DAPK1, DAPP1, DBI, DBP, DBT, DCAF7, DCDC2, DCN, DDAH1, DDIT4, DDR2, DDX5, DDX51, DEFB1, DEK, DENND1B, DES, DEUP1, DGAT2, DHFR, DHODH, DHRS7, DKC1, DLAT, DLD, DLGAP5, DLL1, DNAJB9, DNASE2, DPAGT1, DPP10, DPP4, DPP9, DRAP1, DRD4, DRD5, DSC1, DSP, DSTN, EBI3, ECHS1, EDN1, EDN3, EDNRA, EDNRB, EEF1B2, EEF2, EFEMP1, EFEMP2, EFNB1, EGFR, EGLN2, EHD3, EID1, EIF1AD, EIF2S1, EIF2S2, EIF3E, EIF3F, EIF3H, EIF3I, EIF4A2, EIF4A3, EIF4E, EIF5A, ELMOD3, ELP1, ELP3, EMX2, ENPP1, EP300, EPHA2, EPHA8, EPHX1, EPHX2, EPM2A, EPPK1, EPS8, ERBB2, ERRFI1, ESR1, ETAA1, ETFA, EXOSC5, EYA1, EZR, F3, F5, F9, FABP3, FABP5, FADS1, FAH, FAM107A, FAM180A, FANCG, FANCI, FANCL, FAT1, FAT2, FBL, FBLN1, FBLN5, FBXL3, FBXW7, FEZ2, FGF13, FGF17, FGF19, FGF2, FGGY, FGL2, FIBIN, FKBP1A, FNDC4, FNDC5, FOLR1, FOSL2, FOXC1, FOXC2, FOXO3, FPGS, FREM2, FRK, FRMD3, FRZB, FST, FTL, FUT4, FZD2, FZD4, G0S2, GABRA1, GABRD, GALK1, GAP43, GAPDH, GAS2L1, GAS6, GATA2, GATA3, GCLC, GDF10, GDI2, GGH, GGT1, GHR, GIPC3, GJA1, GJB2, GJB3, GJB6, GLI1, GLI2, GLI3, GLO1, GLUD1, GLUL, GMPPB, GNA11, GNA13, GNAI2, GNAI3, GPC5, GPD1, GPER1, GPM6A, GPR34, GPX1, GPX4, GREB1, GRIA1, GRIN1, GRPEL1, GSDME, GSK3B, GSN, GSR, GSTA5, GSTK1, GSTM1, GSTM3, GSTO1, GSTT2, GSTZ1, GUCY1A1, GYG1, GYS2, H2AX, H3-3A, HACL1, HADH, HADHA, HADHB, HAPLN1, HES1, HEY1, HEY2, HGF, HHAT, HIBCH, HIF1A, HIGD2A, HILPDA, HINT1, HJV, HLA-DQA1, HLA-DRA, HLA-DRB5, HLF, HMGB2, HMGB3, HMGCS2, HMOX1, HNRNPDL, HNRNPK, HOGA1, HOMER2, HPGDS, HRH2, HRH3, HS3ST3B1, HSD11B1, HSD17B10, HSD17B2, HSPA9, HSPB1, HSPB8, HTR1B, HTR2A, ICAM2, ID3, ID4, IDH2, IDH3A, IER3IP1, IFI30, IFIH1, IFNGR1, IFT122, IFT52, IFT88, IGF1, IGF1R, IGFBP2, IGFBP6, IL13RA1, IL15, IL18, IL1A, IL1B, IL1R1, IL2RA, IL2RB, IL4, ILDR1, ILF2, ING1, INHBA, INMT, INSRR, INTS13, IP6K2, IRF2BP2, IRF4, ISG15, ISYNA1, ITGAM, ITGAX, ITGB2, ITM2B, JAG2, JAK2, JAZF1, JMJD6, KANK2, KCNJ11, KCNJ5, KCNJ8, KCNMB1, KCNQ5, KIF18A, KIR3DL1, KIT, KITLG, KLF2, KLF4, KLKB1, KMT2A, KMT2C, KMT2D, KNL1, KPNA2, KRT1, KRT2, KRT7, LAMA1, LAMA2, LAMC2, LAMP2, LAMTOR5, LASP1, LBP, LDHB, LEF1, LEPR, LGALS1, LIG1, LIG4, LLGL2, LMOD1, LMX1A, LMX1B, LRG1, LRRC3B, LTA, LTB4R, LUM, M6PR, MAF, MAOA, MAOB, MAP1LC3B, MAP3K6, MAPK9, MAPKAPK3, MAPRE1, MARVELD2, MAT2A, MAX, MBD2, MCAM, MCL1, MDH1, MDH2, MDK, MED28, MEOX1, MERTK, MET, METRNL, METTL5, MFAP2, MFAP5, MFF, MFGE8, MGLL, MGP, MIF, MLC1, MLH3, MLLT10, MOB2, MPL, MPST, MPV17, MRC1, MRPL13, MRPS22, MRPS23, MSH3, MSH6, MSLN, MSX1, MSX2, MT1E, MT3, MTCH2, MTDH, MTHFD1, MTHFD2, MTHFR, MTOR, MTPAP, MTPN, MTRR, MUC1, MVP, MXI1, MYBPC3, MYC, MYH7, MYH9, MYO1B, MYO7A, MYOD1, NAA10, NABP1, NAT1, NAXD, NBN, NCK1, NDNF, NDRG2, NDUFA1, NDUFA10, NDUFA11, NDUFA13, NDUFA2, NDUFAF4, NDUFB11, NDUFB3, NDUFB8, NDUFB9, NDUFS2, NDUFS3, NDUFS4, NDUFS5, NDUFS6, NDUFS8, NDUFV1, NDUFV2, NDUFV3, NEGR1, NELL1, NEUROD1, NF2, NFE2L2, NFKBIA, NGF, NHLH2, NIBAN1, NLRP3, NME1, NME7, NOD2, NOP10, NOS2, NOS3, NOTCH1, NPAS2, NPM1, NPM3, NPTN, NPY, NQO1, NR1D1, NR1D2, NR2F2, NR3C1, NRAS, NREP, NRIP1, NRSN1, NRXN1, NSMF, NT5C, NTRK3, NUDT2, NUMA1, NUP88, NUPR1, OAT, ODC1, ORC4, ORC6, OTOGL, OTX2, OXCT1, OXT, P2RX1, P2RY1, P2RY12, PA2G4, PAG1, PAK5, PAM, PARK7, PARN, PARP1, PARP12, PAX2, PAX5, PAX6, PBK, PCNA, PCOLCE, PCSK1N, PCSK2, PDCD4, PDE4B, PDGFD, PDGFRA, PDHA1, PDK2, PDK4, PDLIM4, PDLIM5, PDZK1, PEBP1, PER2, PER3, PF4, PFKM, PFN1, PGAM1, PGAM2, PGK1, PGLS, PHGDH, PHKB, PIK3IP1, PIM1, PIN1, PINK1, PIR, PISD, PITPNM3, PKP1, PLAU, PLCB1, PLD1, PLEKHD1, PLEKHF1, PLG, PLIN2, PLPP3, PLXNA3, PLXND1, PMCH, PMP22, PMS1, PNOC, PNPT1, POLE, POLR1C, POLR1H, POLR2G, POLR3K, POMGNT1, PON2, POU3F4, PPARA, PPARG, PPARGC1A, PPAT, PPIA, PPIB, PPIC, PPP1CB, PPP1R1A, PPP1R3A, PPP2CA, PPP2R1A, PPP2R2A, PPP2R5C, PPP3CA, PPP3R1, PPP6C, PRDX1, PRDX2, PRDX3, PRDX5, PRDX6, PRKAA1, PRKCZ, PRPF19, PSAT1, PSMA2, PSMA4, PSMA5, PSMA6, PSMB1, PSMB10, PSMB2, PSMB4, PSMC3, PSMC5, PSMD13, PSMD8, PSME1, PTGER4, PTGFR, PTGIS, PTHLH, PTK2, PTMA, PTN, PTPRJ, PUS7, PVR, PYCARD, PYGB, PYGM, RAB11A, RAB11B, RAB1B, RAB7A, RAB7B, RACK1, RAD21, RAD23B, RAD51B, RAD51D, RAMP2, RANBP1, RAPSN, RARRES2, RASGRF2, RASSF3, RBBP8, RBM3, RBM7, RBP1, RBX1, RCHY1, RCN3, RDH10, RDX, REL, RGCC, RHOA, RHOBTB2, RHOC, RHPN2, RIPK3, RIPOR2, RLBP1, RNASE6, RNF115, RNF144B, RNF182, RNF43, RNLS, RORA, RPE65, RPL10A, RPL13, RPL14, RPL15, RPL18, RPL19, RPL23, RPL23A, RPL24, RPL26, RPL27, RPL3, RPL35A, RPL36, RPL3L, RPL5, RPL9, RPLP2, RPS10, RPS14, RPS15, RPS15A, RPS17, RPS2, RPS21, RPS24, RPS26, RPS27A, RPS28, RPS29, RPS3, RPS4X, RPS6, RPS7, RPS8, RPSA, RRAS, RRS1, RSPO3, RSU1, RUNX1, RYK, RYR2, S100A10, S100A11, S1PR1, SAT1, SCG5, SCNN1G, SDC4, SDCBP, SDHAF1, SDHAF2, SDHB, SDHC, SDHD, SELENBP1, SELENON, SELENOP, SELENOS, SEMA4A, SERPINC1, SERPINE1, SERPINF1, SERPING1, SET, SFRP1, SFRP2, SFRP4, SFTPC, SFXN1, SGCA, SGK1, SH2B3, SIRT1, SIRT3, SIX2, SIX5, SKAP1, SKI, SLC11A1, SLC13A4, SLC13A5, SLC16A1, SLC19A1, SLC22A1, SLC22A2, SLC23A1, SLC23A2, SLC25A11, SLC25A29, SLC25A4, SLC26A5, SLC2A10, SLC2A4, SLC37A4, SLC39A12, SLC3A2, SLC40A1, SLC44A4, SLC47A1, SLC5A5, SLC67A1, SLC6A11, SLC6A3, SLC7A11, SLC9A2, SMAD3, SMAD5, SMAD6, SMAD9, SMARCA4, SMARCD2, SMC3, SMO, SMPDL3A, SNAI1, SNCG, SNRPB, SNRPD3, SNRPG, SNX5, SOCS3, SOD1, SORD, SOS2, SOX2, SOX3, SOX9, SPARCL1, SPHK1, SPINT2, SPOP, SPRY4, SQSTM1, SRC, SRPK2, SRRT, SRSF1, SRSF10, SRSF2, SST, ST3GAL4, ST6GAL1, STAG2, STAR, STARD8, STAT6, STMN1, STRAP, SUCLA2, SUCLG2, SUGCT, SULT1A1, SUMO1, SURF1, SYNGR1, TACC3, TACSTD2, TAFA4, TAGAP, TAGLN, TANK, TBCA, TBX15, TBX22, TCAP, TCF12, TCF19, TCF3, TCF4, TCF7L2, TERT, TFAP2B, TFPI, TGFBI, TGFBR1, TGFBR2, TGIF1, TGM3, THBD, THBS2, THEM4, THEMIS2, TIMM10, TIMP3, TLE3, TLR3, TLR4, TLR9, TMC1, TMCO1, TMED2, TMEM117, TMEM132D, TMEM164, TMEM18, TMEM216, TMEM231, TMEM37, TMEM59L, TNFAIP1, TNFAIP3, TNFAIP8, TNFRSF11B, TNFRSF19, TNFRSF1B, TNFSF13, TNXB, TOB1, TOB2, TOPORS, TP53, TP53BP1, TP63, TPM1, TPM2, TRIM32, TRIM63, TRIO, TRPM6, TRPS1, TSC2, TSC22D1, TSC22D3, TSHZ1, TSPAN8, TSR2, TST, TTPA, TUBA1B, TWIST1, TWSG1, TXN, TXNDC15, TXNDC17, TXNDC5, TXNIP, TYK2, TYMS, TYR, UBB, UBXN1, UFD1, ULK4, UPK1B, UQCR11, UQCRB, UQCRFS1, UQCRQ, USB1, USH1C, USH2A, USP2, UTS2, VAMP8, VANGL1, VASN, VCAM1, VCL, VDAC1, VDAC2, VHL, VIM, VIP, VKORC1, VLDLR, VOPP1, VPS35, VSX1, VTN, VWF, WDR77, WNK4, WNT11, WNT4, WNT5A, WNT5B, WRN, WWC1, XPA, XRCC4, XRCC5, YAP1, YIF1A, YWHAH, YWHAQ, YWHAZ, ZBTB11, ZBTB7A, ZEB1, ZIC1, ZIC2, ZIC4, ZIC5, ZNF160, ZNF365, ZNF438, ZNF593
